Paper: PMC12637349
Gene lists read by software from the paper's tables and supplementary files (Rummagene). Names were converted to human gene symbols, whatever the organism studied; row order is not kept.

Column: ct9-16-e00925.nxml-Table_1-Name
Genes (27): AMY1A AMY2B ASAH2 AZU1 CLCA1 CLCA4 CUZD1 DMBT1 DPP4 FBXO3 GAPDH H3-3B IQCK JCHAIN LCN2 LYZ MEP1A PIGR PLG PRTN3 PYHIN1 RNF170 RPS27A S100A9 SERPINA3 SERPINC1 SOD2
